Paper: PMC11014356
Source: Rummagene, which extracts columns of genes from supplementary tables. Genes are given as human symbols even where the study used another organism, and not in the table's order.

Column: gkad1252_supplemental_file.pdf-14-Gene-less
Genes (9): C3 C4A C7 CNTN3 C12orf57 C6 C5 C2 C9
